Paper: PMC4892567
Gene lists read by software from the paper's tables and supplementary files (Rummagene). Names were converted to human gene symbols, whatever the organism studied; row order is not kept.

Column: pone.0153720.s002.docx-0-Gene
Caption: [23] and a panel of 96 SNPs with high efficiency for genotyping was chosen (**S1 Table**)  Localized gene, nucleotide position and biological relevance of SNPs at 11q23.3 chromosomal region.(DOCX)  Click here for additional data file
Genes (6): APOA1 APOA4 APOA5 APOC3 BUD13 ZPR1
